Paper: PMC5407807
Source: Rummagene, which extracts columns of genes from supplementary tables. Genes are given as human symbols even where the study used another organism, and not in the table's order.

Column: pone.0176277.s005.docx-0-S2_Table_Summary_of_the_association_for_the_97_BMI-associated_SNPs_with_BMI_and_testosterone_3
Caption: these SNPs were still, after a conservative Bonferroni adjustment (p<0.05/97), significantly associated with BMI (**S2 Table**)  Summary of the association for the 97 BMI-associated SNPs with BMI and testosterone.(DOCX)  Click here for additional data file
Genes (87): MC4R, TCF7L2, SLC39A8, BCDIN3D, CBLN1, HHIP, ETS2, PRKD1, GNAT2, AGBL4, GPRC5B, LINGO2, GRID1, ATP2A1, UBE2E3, HIP1, FPGT-TNNI3K, ELAVL4, LRP1B, LMX1B, HSD17B12, GALNT10, CREB1, ZC3H4, CLIP1, TLR4, ERBB4, CCDC171, ZFP64, IFNGR1, TRIM66, KCNK3, FUBP1, NAV1, FHIT, EPB41L4B, GRP, PGPEP1, ILRUN, RARB, MAP2K5, EHBP1, SCARB2, NEGR1, SEC16B, OLFM4, ASB4, HIF1AN, TMEM18, HNF4G, QPCTL, TAL1, FOXO3, GNPDA2, SBK1, CALCR, RABEP1, FTO, ADCY3, NLRC3, INO80E, DMXL2, TOMM40, SMG6, CADM2, TFAP2B, RMC1, NRXN3, MTCH2, BDNF, MTIF3, NT5C2, RPTOR, KCTD15, CADM1, GBE1, POC5, RASA2, RALYL, KAT8, FIGN, PRKN, USP37, ZBTB10, PTBP2, STXBP6, ETV5
